Paper: PMC9282137
Source: Rummagene, which extracts columns of genes from supplementary tables. Genes are given as human symbols even where the study used another organism, and not in the table's order.

Column: medi-101-e28821.nxml--Approved_symbol
Caption: during mitosis and meiosis is indispensable to perpetuate genomic stability and prevent aneuploidy in eukaryotes.[**1**]  Basic characteristics of the constitutive centromere associated network gene familyCENPC1FSHPRH1Clorf155C22orf18C16orf60C6orf139APITD1, MHF1C16orf56MLF1IPC6orf173STRA13, MHF2
Genes (17): CENPA CENPC CENPH CENPI CENPK CENPL CENPM CENPN CENPO CENPP CENPQ CENPS CENPT CENPU CENPW CENPX ITGB3BP

Column: medi-101-e28821.nxml--Previous_symbols
Genes (8): CENPC CENPI CENPM CENPN CENPQ CENPT CENPU CENPW
